Paper: PMC13755043
Gene lists read by software from the paper's tables and supplementary files (Rummagene). Names were converted to human gene symbols, whatever the organism studied; row order is not kept.

Column: 10875_2026_2055_MOESM1_ESM.docx-3-Gene_Name
Genes (8): CBL, CD3G, CEBPA, CYP1B1, IL4R, MLH1, MMACHC, ZFHX3
